Gene lists read by software from the paper's tables and supplementary files (Rummagene). Names were converted to human gene symbols, whatever the organism studied; row order is not kept.

Genes (7): LIF, HGF, VEGFA, KITLG, IDO1, IL6, IL10
Column: IJHOSCR-11-63.nxml--Unnamed_0
Caption: be used in healing chronic wounds, burns and ocular disorders with no immunosuppressive medications needed.1**3**  Summary of critical growth factor in immunomodulation8IDONOHGFsHLA-G, TGF-βPGE-2IFN-γ, TNF-α, IL-1βIL-6IL-10VEGFLIFSCFJagged-1CCLs, CXCLs

Paper: PMC5338285
